Paper: PMC4939914
Gene lists read by software from the paper's tables and supplementary files (Rummagene). Names were converted to human gene symbols, whatever the organism studied; row order is not kept.

Column: kepi-11-07-1184805.nxml--Gene
Caption: of the sites were predicted to be conserved between bovine and human and/or mouse. **Table 1**  A-to-I RNA editing sites in bovine that are conserved in human and/or mouseCOPAFASTKELFN2CYFIP2GRIK2COG3BLCAPGRIA2CADPSGABRA3
Genes (10): BLCAP CADPS COG3 COPA CYFIP2 ELFN2 FASTK GABRA3 GRIA2 GRIK2
